Gene lists read by software from the paper's tables and supplementary files (Rummagene). Names were converted to human gene symbols, whatever the organism studied; row order is not kept.

Genes (359): RPL7, PSMD3, RCC2, EMD, MRPS27, ADAR, IMMT, YTHDC2, DDX52, MRPL15, SLC25A11, FBL, USP10, RPF2, CAPZB, MRPS7, ZNF768, HSD17B12, DDX39A, MRPS26, SSR3, ARL1, DDX54, CCDC137, CLNS1A, DIMT1, MCM7, MOV10, EEF1D, RPS27A, SLC25A3, ZC3HAV1, GAPDHS, ERLIN2, TUBB, MRPS31, PCBP2, DAP3, NDUFS3, GET4, CDIPT, TFRC, LMAN1, RARS1, NONO, VIM, RTRAF, DKC1, CLGN, ARF4, RPS27, AHSA1, PTDSS1, ZFC3H1, HSPA8, ESYT1, PSMC3, MRPS17, RPN2, FARSA, PSMA7, MKI67, SF3B4, BAZ1A, UQCRC2, PSMD2, UBL4A, DNAJB11, HSPD1, RPS6, CAD, CDC5L, EIF2AK2, TUBB4B, RPS10, UBTF, VDAC2, CPSF3, RCN2, CLTC, EBNA1BP2, PSMC5, TOP2A, PIGS, RPS8, RPS12, TIMM50, NCLN, GAPDH, DHX30, KHDRBS1, PSMC1, MRPS9, CALR, UGGT1, NOL9, RPS4X, MYL6B, ILF3, DNAJA3, PSMB2, HSPA1B, MCM5, RPLP0, MAP7, GANAB, C1QBP, HSPH1, STT3B, HNRNPA0, SNRPA, SMARCB1, DHFR, IARS1, PDCD11, HACD3, COXFA4, RPL12, NUP210, IGF2BP1, TARDBP, TXN, OSTC, P3H1, POLR1E, RAP2C, EIF4A1, BAG2, RPS13, PSMB1, PSMD13, PRPF8, HNRNPR, SLC25A6, SRRM1, PARP1, NOP14, RACK1, SRP9, ILF2, TFB1M, RRP12, MYO1C, DDX24, SPOUT1, PTPMT1, TMEM33, CFAP100, PSMA1, EIF4A3, PSMC4, NOB1, HUWE1, RNF2, LRRC59, PRRC2A, TCOF1, ZC3H11A, XPO1, RPN1, SNU13, BAZ1B, PPAN-P2RY11, B3GALT6, PSMD8, LUC7L3, LMNB1, FXR1, PCBP1, RPL18A, MDN1, RCL1, ZCCHC3, ATP5PO, DHX15, LOC102724159, TFAM, ATP1A1, DNAJA1, IPO9, MAGT1, ESF1, DHX57, ATP5F1B, LAS1L, CEBPZ, SRSF3, RPL7L1, RPL36, HEATR1, LBR, U2SURP, DDX41, MATR3, HNRNPL, LARP4, LARP7, MTDH, TECR, TMOD3, MYH14, TBL2, PRKDC, EXOSC1, CMAS, VDAC3, KMT2C, FAF2, DNAJA2, MTHFD1L, BAG6, TMCO1, ADRM1, PSMD14, PTBP1, OAT, NSA2, VCP, PON2, DDX27, HNRNPA1, HP1BP3, MRPS28, PELP1, PHF2, KRR1, NUCLEOLIN, TRA2B, COPA, EXOSC10, PBRM1, PSMB6, U2AF1, RPL4, EXOSC4, MOGS, RPL10A, PSMD6, PSMA3, PRKCSH, MYO1D, POP1, PRDX1, KPNB1, MRPS25, MCM3, YWHAQ, PSMD7, PSMA6, NUMA1, EIF5A, TSR1, TMED9, ACP1, PHGDH, MAP7D1, TPR, NOP2, CDKN2A, SRSF9, CHERP, EXOSC3, STT3A, SMARCC1, BOD1L1, DDX20, HNRNPUL1, PSMB4, NIFK, G3BP1, PSMA2, SON, H1-4, PSMB5, RPL9, CFL1, RPS14, RPS19BP1, SLC1A5, SERBP1, NOP56, HNRNPU, SMARCA5, ATP5F1C, RFC1, SSR1, DDX31, TMED2, SLC25A13, SEC61A1, RPL15, TRIP12, NOMO3, YBX3, OXR1, RNASEK, DDX1, RPS3A, STUB1, BRIX1, MRPS18B, PSMC2, PSMA4, HSPA5, NDUFA13, SLC25A10, KIF2A, SMARCC2, SSR4, MT-CO2, RPL13A, NVL, SNRPB2, SNRPE, AIFM1, ATP2A2, PSIP1, DPM1, DDOST, CANX, TARS2, PHB2, VDAC1, RPL21, SRBD1, HNRNPA2B1, STIM1, PSMD12, RPS5, SAFB2, ABCF2, ZNF512, RPL26, HSP90AB1, ATAD3A, ARHGAP45, DNAJC9, SLC16A1, ATXN2L, HNRNPA3, SRSF5, TEX10, PSMD1, CKAP4, MYBBP1A, RPL14, JUP, PSMA5, CAPRIN1, CCT3, LRPPRC, AFG2A, XRN2, PSMD11, NPM3, HRNR, PIGK, KATNAL2, SLC3A2
Column: jvi.01611-22-s0001.xlsx-Sheet1-Unnamed_2

Paper: PMC9972945
